Paper: PMC8569968
Gene lists read by software from the paper's tables and supplementary files (Rummagene). Names were converted to human gene symbols, whatever the organism studied; row order is not kept.

Column: 13578_2021_701_MOESM2_ESM.xlsx-Ex-Gene_symbol
Caption: differentially methylated genes, KEGG enrichment analysis was conducted in three intervention groups (Additional file **2**)  Additional file 2: Table S1. KEGG pathway analysis in NAFLD after lifestyle intervention (q < 0.05)
Genes (66): WDR5, BID, GGT1, PFKP, ESRRB, PRF1, THSD4, GLCE, SLC6A19, LATS2, MGAM, DIABLO, KSR1, PIK3C3, RPS6KA4, NT5C2, DAPK3, TXNRD1, CD22, SH2B3, RHOH, GRB10, MFN2, KCNE3, ARHGEF4, PCNA, SLC38A3, PRICKLE1, SORBS1, HSD17B4, SELPLG, HSP90AB1, GRIK4, ICAM2, AKR1A1, ACVR2A, CTBP1, MAML2, HACD4, ASRGL1, ANXA11, B4GALNT4, PRDX1, AP3M2, PLA2G5, SEMA5A, DHCR24, GAPDHS, CERS3, SEMA5B, UNC13A, MTMR7, ABAT, XBP1, GSTO2, RFXANK, ENOSF1, GCNT2, RNASEH2B, EHHADH, IL6ST, WIPF3, ACY1, INPP4A, CSGALNACT1, ATG4C
